Gene lists read by software from the paper's tables and supplementary files (Rummagene). Names were converted to human gene symbols, whatever the organism studied; row order is not kept.

Genes (6): NLRP3, BCL6, IL6, CCL2, GAPDH, CXCL2
Column: cddis2017567x1.docx-1-Unnamed_0
Caption: Click here for additional data file

Paper: PMC5680929
